Gene lists read by software from the paper's tables and supplementary files (Rummagene). Names were converted to human gene symbols, whatever the organism studied; row order is not kept.

Genes (7): COL1A1 COL1A2 COL3A1 COL5A1 COL5A2 COL6A3 THBS2
Column: mcr-25-1093_supplementary_file_2_supps2.xlsx-Extracellular_Matrix_n_7-Genes; mcr-25-1093_supplementary_file_3_supps3.xlsx-Extracellular_Matrix_Organizati-Extracellular_Matrix

Genes (186): ACP5 ADA2 AIF1 AKAP5 ALOX5 ALOX5AP APBB1IP APOC1 APOC2 AQP9 ARHGAP25 ARHGAP30 ARPC2 ARRB2 ARRDC4 ATP6V1B2 BCL2A1 BIN2 BST1 BTK C1QA C1QB C1QC C1orf162 C5AR1 CAPG CASP1 CCDC88A CD163 CD300C CD300LF CD37 CD4 CD52 CD53 CD68 CLEC12A CLEC4A CLEC7A COTL1 CPVL CR1 CSF1R CSF2RB CTSB CTSL CTSS CYBB CYTIP DENND4C DOCK10 DOCK2 DOK2 DOK3 EMILIN2 EMP3 EVI2A FCER1G FCGR1A FCGR2A FCGR3A FERMT3 FFAR4 FGD2 FGL2 FGR FIG4 FLVCR2 FNBP1 FPR2 FTL GLDN GLIPR2 GM2A GPD1 GPNMB GPR65 GRB2 GRN HAVCR2 HCK HCLS1 HK3 HLA-DPA1 HLA-DRA IFI30 IGSF6 IL10RA IQGAP2 IRF8 ITGAL ITGAM ITGAX ITGB2 JAML KCNAB2 LAIR1 LAPTM5 LCP1 LCP2 LIPA LPXN LSP1 LYZ MARCO MCEMP1 MFSD1 MINK1 MNDA MPEG1 MPP1 MRC1 MS4A4A MS4A6A MS4A7 MSR1 MYD88 MYO1F NAGA NCF2 NCKAP1L NLRC4 OLR1 OSCAR OSTM1 PARVG PCOLCE2 PIK3AP1 PIK3CG PIK3R5 PIP4K2A PLBD1 PLCL2 PLEK PNPLA6 PPARG PRAM1 PTAFR PTPN22 PTPN6 PTPRC PTPRO RBP4 SAMHD1 SCIMP SELPLG SH3BGRL SIGLEC1 SIGLEC9 SIRPA SIRPB2 SLAMF8 SLC11A1 SLC15A3 SLC2A9 SLC7A7 SLC8A1 SLCO2B1 SNX10 SPI1 SPN SRGN STAC STAT5A STK10 STK4 SYK TBXAS1 TFEC TFRC TLR4 TLR6 TLR8 TM6SF1 TMEM150B TNFRSF1B TNFSF13 TPP1 TREM1 TREM2 TRPV2 TYROBP VSIG4 WAS WDFY4 WIPF1
Column: mcr-25-1093_supplementary_file_3_supps3.xlsx-Inflammatory_Response-Inflammatory_Response

Genes (523): A2M ABCA10 ABCA6 ABCA8 ABCA9 ABCG2 ABI3BP ABLIM3 ACACB ACE ACTA2 ACTG2 ACTN2 ACVRL1 ADAM33 ADAMTS7 ADAMTS8 ADAMTSL3 ADARB1 ADARB2 ADCY4 ADD1 ADGRA2 ADGRB3 ADGRL2 ADGRL3 ADGRL4 ADH1B ADIRF ADRA1A AFAP1L1 AFF2 AGER AGTR1 AHNAK AKT3 ANGPT1 ANKRD1 ANO2 ANO6 ANOS1 ANTXR1 ANXA8L1 AOC3 AOX1 APOL3 ARAP3 ARHGAP18 ARHGAP29 ARHGAP6 ARHGEF15 ARHGEF25 ARHGEF26 ARHGEF6 ATP1A2 B3GALNT1 BCL6B BMPR2 BNC2 BTNL9 C1QTNF7 CA4 CAB39L CACNA1C CACNA2D1 CALCRL CALD1 CAMK2N1 CASKIN2 CASS4 CAV1 CAV2 CAVIN1 CAVIN2 CCBE1 CCDC102B CCDC85A CCM2L CD109 CD300LG CD34 CD93 CDH11 CDH13 CDH19 CDH23 CDH5 CDH6 CDO1 CFD CFL2 CHN1 CHRDL1 CLDN5 CLEC14A CLEC1A CLEC3B CLIC4 CNN1 CNRIP1 COL4A2 COL5A3 COL6A2 COL6A6 CORO1C COX4I2 COX7A1 CPA3 CPED1 CRIM1 CRYAB CSPG4 CSRP1 CTNNAL1 CTTNBP2 CYYR1 DACH1 DACT3 DCHS1 DCN DDR2 DENND2A DES DGKG DIPK2B DKK2 DKK3 DOCK4 DOCK6 DOK6 DPT DST DZIP1 EBF1 ECM2 ECSCR EDNRA EDNRB EFCC1 EFNB1 EGFL7 EMCN EML1 EMP2 ENG EPAS1 EPB41L2 ERG EXOC3L1 F10 FABP4 FAM107A FAM13C FAT4 FBLN1 FBLN5 FBN1 FCN3 FERMT2 FEZ1 FGD5 FGF2 FGFR4 FHL1 FHL5 FIBIN FLI1 FLT1 FLT4 FMO2 FMOD FOXF1 FOXF2 FPR1 FRAS1 FREM1 FRMD3 FRMD4A FSTL1 FXYD1 FXYD6 FZD4 GARRE1 GATA2 GBP4 GCOM1 GDF10 GFOD1 GHR GIMAP4 GIMAP5 GIMAP6 GIMAP8 GJC1 GLT8D2 GNAI2 GNG11 GPC3 GPIHBP1 GPM6A GPR4 GPX3 GRIA1 GRK5 GUCY1A2 GYPC HECW2 HEG1 HEPH HIF3A HIGD1B HLA-E HLX HMCN1 HOXA4 HOXA5 HSPA12B HSPB6 HYAL2 IFFO1 IGSF10 IL16 INMT ITGA1 ITGA5 ITGA8 ITLN2 ITSN1 JAM2 JAM3 JCAD JPH2 KANK2 KANK3 KANK4 KAT6B KCNK3 KCTD12 KIF17 KL KLF9 LAMA4 LAMB1 LAMB2 LAMC3 LBH LDB2 LHFPL6 LIFR LIMS2 LIN7A LMCD1 LMO2 LMOD1 LRCH1 LRP1 LRP4 LRRC32 LRRN3 LSAMP LTBP2 LTBP4 LUZP1 LYVE1 MACF1 MAMDC2 MAOB MAP4K2 MAP7D3 MASP1 MCAM MEIS1 MEOX2 MFAP4 MFNG MGAT3 MME MMP2 MMRN1 MMRN2 MOCS1 MPDZ MS4A2 MSRB3 MYCT1 MYH10 MYH11 MYH9 MYL9 MYLK MYO1C MYO7B MYOCD MYZAP NAV3 NCKAP5 NDRG2 NDRG4 NEDD4 NEGR1 NES NEXN NFASC NHERF2 NID1 NKD1 NOS1 NOTCH4 NOVA2 NPR3 NR2F1 NR2F2 NRN1 NTNG1 NTRK3 NXPH3 OLFML1 OLFML2A OLFML3 P2RY1 PALD1 PALLD PALM2AKAP2 PALMD PARVB PCDH12 PCDH15 PCDH18 PCDHGA1 PCDHGA10 PCDHGA11 PCDHGA12 PCDHGA2 PCDHGA3 PCDHGA4 PCDHGA5 PCDHGA6 PCDHGA7 PCDHGA8 PCDHGA9 PCDHGB1 PCDHGB2 PCDHGB3 PCDHGB4 PCDHGB7 PCDHGC3 PCDHGC4 PCDHGC5 PDE2A PDE5A PDGFB PDGFRA PDGFRB PDK4 PDLIM2 PDZRN3 PEAK1 PEAR1 PECAM1 PGM5 PHACTR2 PIEZO2 PIK3C2A PIK3R1 PKNOX2 PLAC9 PLCE1 PLEKHA2 PLEKHH2 PLPP3 PLSCR4 PLXDC2 PMP22 PODXL PPFIBP1 PPM1F PPP1R14A PRDM6 PRELP PREX1 PRKG1 PRX PTGDS PTPN21 PTPRB PTPRD PTPRM PTPRQ PXK QKI RAB8B RAMP2 RAMP3 RANBP3L RAPGEF4 RARRES2 RASGRP4 RASIP1 RASL12 RBMS3 RDX RECK REM1 RFTN2 RGCC RGS9 RHOJ RIPOR1 ROBO4 RRAS RTKN2 RUNX1T1 RUSC2 RXFP1 S1PR1 SASH1 SCN4B SCN7A SCUBE1 SEC14L1 SELP SEMA3B SEMA3D SEMA3F SEMA3G SEMA5A SEMA6A SEMA6D SEPTIN11 SERTM1 SGCB SGCG SGIP1 SH2D3C SH3BP5 SH3D19 SHANK3 SIGLEC6 SLC6A4 SLCO2A1 SLIT2 SLIT3 SMAD6 SNRK SORBS3 SOSTDC1 SOX17 SOX7 SPAAR SPARCL1 SPOCK2 SPON1 SPTBN1 SRPX SSH2 ST8SIA6 STARD13 STARD8 STARD9 STON1-GTF2A1L STXBP6 SULT1C4 SVEP1 SYDE1 SYNM SYNPO SYNPO2 TAGLN TAL1 TAMALIN TBX2 TBX3 TBX4 TBX5 TCF21 TCF4 TEAD4 TECPR1 TEK TGFB1I1 TGFBR3 TGM2 THBD THSD1 TIE1 TIMP2 TIMP3 TLL1 TLN1 TMEM100 TMEM204 TMEM47 TMEM74B TNS1 TNXB TOX2 TPM2 TPSAB1 TRHDE TSHZ3 TSPAN18 TTBK2 TTC28 TTLL7 UACA UPK3B USHBP1 VEGFD VGLL3 VIPR1 VSIR VWF WFDC1 WNT2 WWC2 ZDHHC14 ZEB1 ZEB2 ZMIZ1 ZNF106 ZNF366 ZNF423 ZYX
Column: mcr-25-1093_supplementary_file_3_supps3.xlsx-Regulation_Endothelial_Prolifer-Regulation_of_Endothelial_Proliferation

Genes (235): ABCA5 ACAP2 AFF1 AGAP6 AKAP9 ALMS1 ANKRD12 ANKRD17 ANKRD26 ANKRD36 ANKRD44 AP3B1 ARFGEF1 ARHGAP21 ARID2 ARID4B ASH1L ATG3 ATM ATP11B ATRX BAZ2B BCLAF1 BDP1 BIRC6 BLTP3B BMP2K BNIP2 BOD1L1 BPTF BRWD1 BTAF1 CAPN7 CARF CCDC14 CCDC186 CCDC93 CCNT2 CDC27 CEBPZ CEBPZOS CENPC CEP290 CEP295 CEP350 CHD1 CHD9 CNTRL COBLL1 CRBN CWC22 CWF19L2 DCUN1D1 DEK DENND4A DHX36 DICER1 DIS3 DMTF1 DMXL1 DNAJB14 DOCK11 EBAG9 EEA1 EIF2A EML4 EPS15 ERBIN EVI2B FAM111A FRYL GAB1 GCC2 GLIPR1 GOLGA4 GOLGB1 GOLIM4 GPATCH8 HDGFL3 HELZ HNRNPDL ITSN2 JAK2 KAT2B KIAA1328 KIF5B KMT2A KMT2C KMT2E KRR1 LRRK2 MIS18BP1 MON2 MTMR10 MYCBP2 MYO9A MYSM1 NCOA3 NEK1 NEMF NFYB NIN NIPBL NKTR NOP58 NPAT NPIPB5 NSD3 OGA OSBPL8 PAXBP1 PCF11 PDS5B PHC3 PHF21A PHF3 PIAS1 PICALM PIKFYVE PJA2 PNISR PNRC2 PPP4R3B PRP4K PRPF38B PRPF40A PSIP1 PTEN RAD50 RASA1 RB1 RB1CC1 RBL2 RBM19 RBM33 RBM5 RBM6 RC3H1 RESF1 REV3L RHOT2 RIF1 RNF111 RNF38 ROCK1 RORA SAMD9L SCAF11 SCYL2 SEC24B SEC63 SETD2 SETD5 SETX SF3B1 SHOC2 SHPRH SKAP2 SLAIN2 SLC24A1 SLCO4C1 SLF2 SLMAP SLTM SMC3 SMC5 SMCHD1 SOS1 SP2 SPART SPEN SPG11 SRRM1 STRN SUGP2 TAF3 TANK TAOK1 TASOR TASOR2 TENT2 TET2 TMEM131 TOP2B TPR TRIM33 TRIP11 TRPM7 TTC14 TUBGCP6 TUT4 TUT7 USF3 USO1 USP15 USP33 USP34 USP8 UTRN VPS13A VPS13D VPS54 WAC WAPL WDR7 XIAP XRN1 YLPM1 ZC3H13 ZC3H6 ZCRB1 ZMYM6 ZNF160 ZNF17 ZNF175 ZNF224 ZNF234 ZNF25 ZNF253 ZNF280C ZNF280D ZNF292 ZNF347 ZNF506 ZNF518A ZNF609 ZNF611 ZNF708 ZNF776 ZNF800 ZNF808 ZNF836 ZNF841 ZNF91 ZZZ3
Column: mcr-25-1093_supplementary_file_3_supps3.xlsx-Regulation_Transcription-Regulation_of_Transcription

Genes (383): ACOX1 ACTG1 ACTR1A ACTR2 ACTR3 ADH5 AHSA1 AKR1C2 ALDOA ALG5 ANP32B ANXA11 ANXA7 ARF4 ARL5A ARL6IP1 ARL6IP5 ARPC3 ARPP19 ATIC ATP5F1A ATP5F1B ATP5F1C ATP5F1E ATP5MC2 ATP5MC3 ATP5MK ATP5PB ATP5PD ATP6V0E1 ATP6V1A ATRAID AZIN1 B2M BANF1 BSG BTF3 BZW1 C1QBP CAB39 CAPNS1 CAPZA2 CBR1 CCNC CCT3 CCT4 CCT5 CCT6A CCT7 CCT8 CD164 CD63 CD81 CD9 CDC123 CDC42 CERS2 CFL1 CHCHD1 CHCHD2 CIAO2B CLTC CMTM6 CNIH4 COPS2 COPZ1 COX4I1 COX5A COX5B COX6A1 COX6B1 COX6C COX7A2 COX7B COX7C COX8A COXFA4 CREG1 CST3 CSTB CTSC CTSD CYRIB DAD1 DDOST DHX9 DNAJC3 DPY30 DUSP23 ECHS1 EEF1B2 EIF3E EIF3M EIF4A3 EIF4E EIF5A ENO1 EPCAM ERGIC2 ERH ERP29 ERP44 ESRRA EXOC5 FAU FH FXR1 GABARAP GABARAPL2 GAPDH GHITM GNB2 GNG5 GNS GPAA1 GPC1 GPI GRSF1 GSTP1 GTPBP4 H2AZ1 H3-3A HADHA HEXB HINT1 HNRNPC HNRNPD HNRNPK HSP90AA1 HSP90B1 HSPD1 IARS2 IDH1 ILF2 JTB KRT18 KRT19 KRT8 KRTCAP2 LAMP2 LAMTOR2 LAMTOR5 LAPTM4A LSM4 MAGT1 MDH1 MDH2 MIEN1 MIF MMADHC MOB1A MRPL3 MRPL51 MRPL58 MTDH MTPN MYDGF NAP1L1 NAPSA NAXE NCKAP1 NDUFA13 NDUFB11 NDUFB2 NDUFB5 NDUFB9 NDUFC2 NDUFS3 NDUFS8 NEDD8 NFU1 NME2 NQO1 NUCB1 NUCB2 NUCLEOLIN OAT OAZ1 OCIAD1 OLA1 OST4 OSTC P4HB PA2G4 PAICS PAPOLA PARK7 PCBD1 PCNP PCYOX1 PDIA3 PDIA6 PEPD PFDN5 PGK1 PGRMC2 PHB1 POLDIP2 POMP PPA1 PPIA PPIB PPP1CA PPP1R14B PPP2CA PPP2R1A PPT1 PRDX2 PRDX3 PRDX5 PROS1 PROSER1 PSAP PSMA1 PSMA4 PSMA5 PSMA7 PSMB1 PSMB2 PSMB4 PSMB7 PSMD12 PSMD4 PSME1 PTDSS1 RAB10 RAB1A RAB1B RAB25 RAB5A RAB5C RAB7A RACK1 RAN RAP1A REEP5 RNF181 RPL10 RPL10A RPL11 RPL12 RPL13 RPL13A RPL14 RPL15 RPL17 RPL18 RPL18A RPL19 RPL23 RPL23A RPL24 RPL26 RPL27 RPL27A RPL29 RPL3 RPL30 RPL31 RPL32 RPL34 RPL35 RPL35A RPL36 RPL36A RPL37A RPL38 RPL39 RPL4 RPL41 RPL5 RPL6 RPL7 RPL7A RPL8 RPL9 RPLP0 RPLP1 RPLP2 RPN1 RPS10 RPS12 RPS13 RPS14 RPS15 RPS15A RPS16 RPS18 RPS19 RPS2 RPS20 RPS21 RPS23 RPS24 RPS27A RPS29 RPS3 RPS5 RPS6 RPS7 RPS8 RPS9 RPSA RSL24D1 RTRAF S100A11 SACK1H SCCPDH SCP2 SDCBP SDHB SEC11A SEC61A1 SEC61G SEL1L SELENOT SERF2 SET SF3B6 SHARPIN SIVA1 SKP1 SLC25A39 SLC30A5 SLC52A2 SNRPB SNRPG SNU13 SOAT1 SOD1 SPCS3 SPINT2 SPPL2A SPTSSA SSB SSR3 STT3A SUCLG1 SUMO2 SURF4 SUZ12 SYF2 SYPL1 TALDO1 TCTN3 THOC7 TIMM23 TKT TM9SF2 TM9SF3 TMBIM6 TMED2 TMED7 TMEM109 TMEM147 TMEM14C TMEM165 TMEM258 TMEM33 TMEM59 TPD52L2 TPI1 TPT1 TRAPPC1 TRMT112 TUFM TXN TXNDC5 UBA2 UBA52 UBE2D3 UBL5 UGGT1 UNC93B1 UQCRB UQCRQ VDAC1 VDAC2 VPS26A YWHAB YWHAQ YWHAZ ZDHHC20
Column: mcr-25-1093_supplementary_file_3_supps3.xlsx-Peptide_Biosynthesis-Peptide_Biosynthesis

Genes (151): AGBL2 AK7 AK9 ALOX15 ARMC2 ARMC3 BEST4 C1orf87 C22orf15 C6orf118 C7orf57 CABCOCO1 CAPS2 CCDC13 CCDC146 CCDC17 CCDC170 CCDC181 CCDC39 CCDC40 CCDC74B CCDC78 CCDC81 CDHR3 CEP126 CFAP100 CFAP157 CFAP206 CFAP210 CFAP251 CFAP263 CFAP276 CFAP43 CFAP45 CFAP46 CFAP52 CFAP53 CFAP54 CFAP58 CFAP61 CFAP65 CFAP69 CFAP70 CFAP90 CFAP91 CFAP96 CFAP99 CHST9 CIBAR2 CIMIP1 CIMIP2B CLXN CNGA4 DAW1 DLEC1 DNAAF1 DNAAF3 DNAH10 DNAH12 DNAH3 DNAH6 DNAH7 DNAH9 DNAI3 DNAI4 DNAI7 DRC1 DRC10 DRC2 DRC3 DRC5 DRC7 DRC9 DTHD1 DYNLRB2 DZIP1L ECT2L EFCAB12 EFCAB6 EFHB EFHC1 EFHC2 ENKUR ERICH3 EYA1 FAM216B FAM81B FBXL13 FBXO15 FLACC1 FOXJ1 FRMPD2 HYDIN IL5RA IQUB KIF19 KIF27 KIF6 LDLRAD1 LRGUK LRRC10B LRRC23 LRRC34 LRRC43 LRRC46 LRRIQ1 MAP3K19 MDH1B MNS1 MS4A8 NEK10 NEK11 NEK5 NME9 ODAD1 ODAD2 ODAD4 PACRG PLEKHG7 PLEKHS1 RGS22 RIBC1 ROPN1L RSPH1 RSPH4A SAMD15 SAXO2 SCGB1A1 SEC14L3 SLC23A1 SPAG8 SPATA17 SPMIP6 STMND1 STOX1 TEKT1 TEKT2 TMEM232 TMEM67 TOGARAM2 TSGA10 TSNAXIP1 TTC16 TTLL10 TTLL9 TUBA4B VWA3A VWA3B WDR49 ZBBX ZMYND10
Column: mcr-25-1093_supplementary_file_3_supps3.xlsx-Cilia_Functions-Cilia_Functions

Genes (65): ACAP1 ADAM19 AKNA ARHGAP15 ARHGAP9 BCL11B CARMIL2 CCDC88B CD247 CD27 CD28 CD3D CD3E CD3G CD48 CD5 CD6 CD79A CORO1A CXCR4 DEF6 DGKA FCMR FCRL5 FMNL1 FYB1 GBP5 GPR174 IGLL5 IKZF1 IL2RG INPP5D ITGA4 ITK JAK3 JCHAIN KIF21B LAX1 LIMD2 LTB LY9 MAP4K1 MS4A1 MZB1 NLRP1 P2RY10 PDK1 PIM2 POU2AF1 POU2F2 PPP1R16B PTPN7 PYHIN1 RASAL3 RUNX3 SEPTIN1 SEPTIN6 SLAMF6 SLAMF7 SP140 TBC1D10C TMC8 TRAF3IP3 ZAP70 ZNF831
Column: mcr-25-1093_supplementary_file_3_supps3.xlsx-T-Cell_Activation-T-Cell_Activation

Genes (59): ADAMTS4 ARID5A ATF3 BAG3 BCL3 C11orf96 CCL2 CHSY1 CSRNP1 CXCL2 CXCL3 DDX21 DYRK3 EGR1 ELF1 ERF ETS2 FOSB FOSL1 FOSL2 GADD45B HAS2 HBEGF IL6 ITPKC JUNB JUND KDM6B KLF4 KLF6 LDLR LMNA MCL1 MIDN MMP19 MT1M MT2A MYC NAMPT NFIL3 NR4A1 NR4A2 NR4A3 PELI1 PLK3 PPP1R15A PPRC1 RND1 SBNO2 SERPINE1 SLC25A25 SOCS2 SOCS3 TIPARP TRIB1 WDR43 YBX3 ZC3H12A ZFP36
Column: mcr-25-1093_supplementary_file_3_supps3.xlsx-Cytokine_Signaling-Cytokine_Signaling

Genes (5): ASPM CENPF MKI67 TOP2A TPX2
Column: mcr-25-1093_supplementary_file_3_supps3.xlsx-Cell_Cycle-Cell_Cycle

Paper: PMC13455826
